Paper: PMC9610944
Source: Rummagene, which extracts columns of genes from supplementary tables. Genes are given as human symbols even where the study used another organism, and not in the table's order.

Column: viruses-14-02147.nxml--Gene
Caption: shown in Table 1, while the results for the qPCR assays are shown in **Table 2**  The mean relative expression (RE) levels (plus SEM) of selected genes in the 4 pigs inoculated with ASFV in PBMCs collected at 0, 3 and 6 dpi as determined by qPCR assays. In each case, the relative expression of each gene in the pigs at 0 dpi was set to 1 and other results for each gene for that pig compared to this value. As in Table 1, genes that were increased in expression at 6 dpi by >3-fold or >10-fold compared to 0 dpi are highlighted in yellow and green, respectively. Genes increased by ≥2-fold at 3 dpi are highlighted in blueB2MC1QBC1QBPC1QCCCL2CCL4CD101CD14CD163CD68a *CD68b *CXCL8CXCL9CXCR2RIG-I (DDX58)GPR84IFNGIL1AIL1RAPIRF3IRF7ISG15ISG20LCN2a *LCN2b *LTFMX1MX2OAS1OAS2OASLPPIARPL13AS100A12S100A8S100A9TNFVWF
Genes (33): B2M, C1QB, C1QBP, C1QC, CCL2, CCL4, CD101, CD14, CD163, CXCL8, CXCL9, CXCR2, GPR84, IFNG, IL1A, IL1RAP, IRF3, IRF7, ISG15, ISG20, LTF, MX1, MX2, OAS1, OAS2, OASL, PPIA, RPL13A, S100A12, S100A8, S100A9, TNF, VWF
